Gene lists read by software from the paper's tables and supplementary files (Rummagene). Names were converted to human gene symbols, whatever the organism studied; row order is not kept.

Genes (17): FTH1 PDCD1LG2 DUSP6 KRAS DUSP4 NRAS CD276 ETV5 PHLDA1 CD47 CD274 SLC7A11 CD200 HRAS SPRY2 TFRC ETV4
Column: mmc1.pdf-0-Human_gene; mmc2.pdf-47-Human_gene

Paper: PMC11384943
